Paper: PMC7387320
Source: Rummagene, which extracts columns of genes from supplementary tables. Genes are given as human symbols even where the study used another organism, and not in the table's order.

Column: 41375_2020_Article_869.nxml--Gene
Caption: A total of **1**  Somatic mutations in leukemia-associated genes within a cohort of 50 healthy elderly individualsDNMT3ASRSF2SF3B1p.P904LIDH2p.P95Lp.I1873TTP53NRASU2AF1
Genes (7): DNMT3A, IDH2, NRAS, SF3B1, SRSF2, TP53, U2AF1
